Source: Rummagene, which extracts columns of genes from supplementary tables. Genes are given as human symbols even where the study used another organism, and not in the table's order.

Genes (24): BHLHE40, BHLHE41, BMAL1, CIART, CLOCK, CRY1, CRY2, DBP, NFIL3, NPAS1, NPAS2, NPAS3, NR1D1, NR1D2, PER1, PER2, PER3, PPARA, PPARD, PPARG, PPARGC1A, RORA, RORB, RORC
Column: 42003_2025_7709_MOESM3_ESM.xlsx-Fig_4-Fig_4a

Genes (15): BHLHE40, BHLHE41, BMAL1, CLOCK, CRY1, CRY2, NFIL3, NR1D1, PER2, PER3, PPARA, PPARG, PPARGC1A, RORA, RORC
Column: 42003_2025_7709_MOESM3_ESM.xlsx-Fig_5-Unnamed_0

Genes (68): ACTB, AIM2, AK3, AK5, ASPH, ATP2A3, BAK1, BAX, BCL2, BCL2L1, BCL2L11, BECN1, BID, BMAL1, CARD16, CARD8, CASP1, CASP8, CASQ2, CMPK1, DDX3X, DIABLO, ENTPD1, ENTPD3, ESR1, FOXO3, GCH1, GUK1, HMOX1, HPGDS, IL18, ITPA, KAT5, KEAP1, LRPPRC, MAF, MFN2, MOCS1, NAIP, NLRC4, NLRP3, NME3, NME4, NME6, NPR1, NPR3, NQO1, NTPCR, PKM, PLN, PPARG, PPARGC1A, PRKCA, PYCARD, RELA, RRM2, RRM2B, RYR1, RYR3, SIRT1, STAT1, STAT2, STAT3, STAT6, STIM1, TP53, TRDN, VDAC1
Column: 42003_2025_7709_MOESM3_ESM.xlsx-Fig_7-Unnamed_1

Genes (88): ACACA, ACACB, ACAN, ACHE, BCR, BRAF, BSCL2, CHKA, CIART, CIDEA, CLOCK, CNGB1, CNKSR2, COL6A6, CPT1B, CREB3L1, CYB5A, CYP2D6, EDNRA, EGR1, ERBB3, ESR1, FADS1, FASN, FGF10, FGF2, GHRL, GNG7, GNGT1, GPAT3, GPD1L, GPHN, GPX3, HLF, IRS2, ITGA8, KDR, LDLR, LPIN1, MAGI1, MAP3K5, MAPK8, MET, MLXIPL, MOCS1, MOGAT1, MSH6, MYCBP2, NCAM1, NFIL3, NMNAT2, NPR1, NR4A1, NRIP1, PDE3A, PER2, PER3, PHLPP1, PIK3CA, PLD1, PLN, PNPLA3, PPARGC1A, PPP2R5A, PREX2, PRKG1, PSMD1, PTEN, RAPGEF2, RET, RORB, SHC4, SIRT1, SLC27A2, SLC2A4, SOX5, SOX6, SPRY2, ST3GAL6, TAF1, TIA1, TWIST1, UBE3A, USP13, VEGFA, WNT11, WNT7A, WRN
Column: 42003_2025_7709_MOESM3_ESM.xlsx-Supp_Fig_5-Supplementary_Fig_5

Genes (86): ACACA, ACACB, ACAN, ACHE, BRAF, BSCL2, CHKA, CIART, CIDEA, CLOCK, CNGB1, CNKSR2, COL6A6, CPT1B, CREB3L1, CYB5A, CYP2D6, EDNRA, EGR1, ERBB3, ESR1, FADS1, FASN, FGF10, FGF2, GHRL, GNG7, GNGT1, GPAT3, GPD1L, GPHN, GPX3, HLF, IRS2, ITGA8, KDR, LDLR, LPIN1, MAGI1, MAP3K5, MAPK8, MET, MLXIPL, MOCS1, MOGAT1, MSH6, MYCBP2, NCAM1, NFIL3, NMNAT2, NPR1, NR4A1, NRIP1, PDE3A, PER2, PER3, PHLPP1, PIK3CA, PLD1, PLN, PNPLA3, PPARGC1A, PPP2R5A, PREX2, PRKG1, PTEN, RAPGEF2, RET, RORB, SHC4, SIRT1, SLC27A2, SLC2A4, SOX5, SOX6, SPRY2, ST3GAL6, TAF1, TIA1, TWIST1, UBE3A, USP13, VEGFA, WNT11, WNT7A, WRN
Column: 42003_2025_7709_MOESM3_ESM.xlsx-Supp_Fig_5-Unnamed_20

Genes (20): ABCA4, BHLHE40, BHLHE41, BMAL1, CLOCK, CRY1, CRY2, DBP, FMOD, GPT, HR, NFIL3, NPAS1, NPAS3, NR1D1, NR1D2, PER1, PER2, TG, TWIST1
Column: 42003_2025_7709_MOESM3_ESM.xlsx-Supp_Fig_4_9-10-Unnamed_2; 42003_2025_7709_MOESM3_ESM.xlsx-Supp_Fig_4_9-10-Unnamed_37

Genes (45): ACACA, ACACB, ACHE, ATF2, BRAF, BSCL2, CEBPB, CIDEA, CNGB1, CPT1B, CREB3L1, ECHDC2, EDNRA, ESR1, FADS1, FASN, GNG7, GPD1L, GRHL1, HADH, HIF1A, HLF, IRS2, LPIN1, MAX, MID1IP1, NFIL3, NPR1, PDE3A, PER2, PER3, PFKFB3, PIK3CA, PLD1, PLN, PNPLA3, PPARGC1A, PRKG1, PTEN, RORB, SIRT1, SLC2A4, ST3GAL6, TFE3, TWIST1
Column: 42003_2025_7709_MOESM3_ESM.xlsx-Supp_Fig_11-Unnamed_1; 42003_2025_7709_MOESM3_ESM.xlsx-Supp_Fig_11-Unnamed_22

Genes (16): MT1A, MT1B, MT1F, MT1G, MT1H, MT1HL1, MT1M, MT1X, MT2A, MTA2, SLC39A1, SLC39A3, SLC39A4, SLC39A6, SLC39A8, SLC39A9
Column: 42003_2025_7709_MOESM3_ESM.xlsx-Supp_Fig_12-Unnamed_1

Genes (43): ADAR, B2M, CASP1, CCL5, CD4, CD86, CD8A, CEBPB, CIITA, CXCL9, EGR1, GBP2, IFIH1, IFIT1, IFIT2, IFIT5, IFITM1, IFITM2, IFITM3, IFNGR2, IL10, IRF1, IRF8, ITGAX, MX2, MYD88, OAS2, PRDM1, PSMB8, PTPRC, REL, RELA, RNASEL, SAMHD1, SPI1, STAT1, STAT2, STAT3, STAT6, TLR2, TLR3, TLR7, TLR8
Column: 42003_2025_7709_MOESM3_ESM.xlsx-Supp_Fig_13-Unnamed_1; 42003_2025_7709_MOESM3_ESM.xlsx-Supp_Fig_13-Unnamed_21

Genes (188): ACACA, ACACB, ACAN, ACHE, ACTB, ADAR, AIM2, AK3, AK5, ASPH, ATP2A3, B2M, BAK1, BAX, BCL2, BCL2L1, BCL2L11, BECN1, BID, BMAL1, BRAF, CARD16, CARD8, CASP1, CASP8, CASQ2, CCL5, CD4, CD86, CD8A, CEBPB, CHKA, CIART, CIDEA, CIITA, CMPK1, CNGB1, CNKSR2, COL6A6, CPT1B, CREB3L1, CXCL9, CYB5A, CYP2D6, DDX3X, EDNRA, EGR1, ENTPD1, ENTPD3, ERBB3, ESR1, FADS1, FASN, FGF10, FGF2, FOXO3, GBP2, GCH1, GHRL, GNG7, GNGT1, GPAT3, GPD1L, GPHN, GPX3, GUK1, HLA-A, HLA-B, HLA-C, HLA-E, HLA-F, HLA-G, HLF, HMOX1, HPGDS, IFIH1, IFIT1, IFIT2, IFIT5, IFITM1, IFITM2, IFITM3, IFNGR2, IL10, IL18, IRF1, IRF2, IRF3, IRF8, IRS2, ITGA8, ITGAM, ITGAX, ITPA, KAT5, KDR, KEAP1, LDLR, LPIN1, LRPPRC, MAF, MAGI1, MAP3K5, MAPK8, MET, MFN2, MLXIPL, MOCS1, MOGAT1, MSH6, MX2, MYCBP2, MYD88, NAIP, NCAM1, NLRC4, NLRP3, NME3, NME4, NME6, NMNAT2, NPR1, NPR3, NQO1, NR4A1, NRIP1, NTPCR, OAS1, OAS2, PDE3A, PER2, PER3, PHLPP1, PIK3CA, PKM, PLD1, PLN, PNPLA3, PPARG, PPARGC1A, PPP2R5A, PRDM1, PREX2, PRKCA, PRKG1, PSMB8, PTEN, PTPRC, PYCARD, RAPGEF2, REL, RELA, RET, RNASEL, RORB, RRM2, RRM2B, RYR1, RYR3, SAMHD1, SHC4, SIRT1, SLC27A2, SLC2A4, SOX5, SPI1, SPRY2, ST3GAL6, STAT1, STAT2, STAT3, STAT6, STIM1, TAF1, TIA1, TLR2, TLR3, TLR7, TLR8, TP53, TRDN, TWIST1, UBE3A, USP13, VDAC1, VEGFA, WNT11, WNT7A
Column: 42003_2025_7709_MOESM3_ESM.xlsx-Supp_Fig_14-Unnamed_2

Genes (316): ABCB11, ACACA, ACACB, ACHE, ACLY, ACTA2, ACTB, ACVR1, ADAMTS1, ADAMTS9, ADAR, ADCY3, ADCY4, AGTR1, AIM2, AK3, AKAP9, AKT3, ALMS1, AMOTL1, AMY1A, AMY2B, ANK2, ARID2, ASCL1, ASIC2, ASPH, ATP2A3, ATP8A1, AVPR1A, B2M, B3GALT1, BAK1, BARX2, BAX, BCL2, BCL2L1, BCL2L11, BECN1, BHLHE40, BHLHE41, BID, BMAL1, BMP3, BMP5, BRAF, BSCL2, BTBD9, BTG1, C3orf70, CACNA1A, CACNA1D, CALCRL, CARD16, CASP1, CASP8, CASQ2, CCL5, CD4, CD86, CEBPB, CHKA, CHRM3, CHRNB4, CIART, CIDEA, CIITA, CLOCK, CNGA2, CNGB1, CNKSR2, CNR2, COL6A6, CPT1B, CRBN, CREB3L1, CRHR2, CRY1, CRY2, CXCL9, CYP2D6, DBP, DDX3X, DIABLO, DLK1, DLL1, DPPA3, DUSP4, EDNRA, EGR1, EGR3, ENOX1, ENPEP, ENTPD1, EPHB4, ERBB3, ESR1, EYA1, F7, FABP5, FADS1, FASN, FGF10, FGF2, FLT1, FOSB, FOXO3, GADD45B, GBP2, GCH1, GHRL, GJC1, GLUL, GNG7, GNGT1, GNRH1, GPD1L, GPR88, GUCY1A2, HADH, HCN2, HEY1, HHIP, HLA-A, HLA-B, HLA-C, HLA-E, HLA-F, HLA-G, HLF, HMOX1, HOXB13, IFIH1, IFIT1, IFIT2, IFITM1, IFITM2, IFITM3, IFNGR2, IL10, IL18, IMMP2L, IRAK3, IRF1, IRF2, IRF8, IRS2, ITGA8, ITGAM, KAT5, KCNU1, KDR, KEAP1, KLF4, KLF5, KRT19, LDLR, LPIN1, MAF, MAGI1, MAP2K5, MAP2K6, MAP3K10, MAP3K5, MAPK8, MAX, MCOLN3, MED13L, MET, MFN2, MID1IP1, MLXIPL, MOGAT1, MSH6, MSTN, MX2, MYCBP2, MYD88, MYO18B, MYOCD, NAIP, NCAM1, NDRG4, NEUROD1, NF1, NFIL3, NLRC4, NLRP3, NPAS1, NPAS2, NPAS3, NPAS4, NPR1, NPR3, NQO1, NR1D1, NR1D2, NR3C2, NR4A1, NR5A2, NRIP1, NTRK3, OAS1, OAS2, ORMDL3, OXR1, PDE3A, PDE4D, PDE5A, PDE9A, PER1, PER2, PER3, PEX5L, PFKFB3, PHKA1, PHLPP1, PIK3C3, PIK3CA, PIK3R3, PKM, PLCB1, PLD1, PLN, PNPLA3, PPARA, PPARD, PPARG, PPARGC1A, PPFIA2, PPFIA4, PPP1R12B, PPP2R5A, PRDM1, PREX2, PRKAR1A, PRKCA, PRKCH, PRKG1, PROP1, PSMB8, PTEN, PTPRC, PYCARD, PYGM, RAPGEF2, RAPGEF5, REL, RELA, RET, RFC3, RHOB, RHOJ, RNASEL, ROBO1, RORA, RORB, RORC, RRM2B, RYR1, RYR3, SAMHD1, SCAPER, SEC24B, SEC31B, SEMA7A, SERPINF2, SHANK2, SHC4, SHMT1, SIK1, SIK2, SIRT1, SLC27A2, SLC2A4, SLCO1C1, SMAD5, SOX8, SPI1, SPRY2, SSTR1, ST3GAL6, STAT1, STAT2, STAT3, STAT6, STIM1, TACR3, TAF1, TARDBP, TBX4, TIA1, TLR2, TLR3, TLR7, TLR8, TMEM100, TNFAIP3, TP53, TPH1, TRA2A, TRDN, TRPC1, TSTD1, TWIST1, UBA6, UBE3A, USP13, USP47, VDAC1, VEGFA, WNT11, WNT7A, WRN, ZFAND5, ZFPM2
Column: 42003_2025_7709_MOESM4_ESM.xlsx-Supp_Data_2-Unnamed_0

Paper: PMC11890630
